Paper: PMC7655549
Source: Rummagene, which extracts columns of genes from supplementary tables. Genes are given as human symbols even where the study used another organism, and not in the table's order.

Column: nihms-1629318.pdf-3-Unnamed_1
Genes (17): BEST1, BEX2, BTG1, CD276, CD55, FKBP5, GMNN, GTPBP2, ITPRID2, KLK2, NEDD4L, PLPP1, PPP3CA, STEAP2, TRPV6, UGT2B11, UGT2B15
